Paper: PMC10924325
Gene lists read by software from the paper's tables and supplementary files (Rummagene). Names were converted to human gene symbols, whatever the organism studied; row order is not kept.

Column: Table2.docx-0-Receptor_Name
Genes (8): NLRC4, NLRP3, NLRX1, NOD1, NOD2, TLR2, TLR3, TLR4
